Paper: PMC10135611
Gene lists read by software from the paper's tables and supplementary files (Rummagene). Names were converted to human gene symbols, whatever the organism studied; row order is not kept.

Column: biomolecules-13-00679.nxml--Effect_mRNA
Caption: Many identified circRNAs have been analyzed for their miRNA sponge functions (**Table 6**)  Differentially expressed circRNAs from circRNA microarray profiling, analyzed for miRNA sponge functions (published in years 2020–2022)YAP1CXCL12MYSM1, IER2TETRac1, Cdc42, cyclin B1CSF1KCNB1ZEB1GRB14SMAD3LAD1BDNFKLF6MMP14TRPM3FOXM1PTP4A1/ERK1TNKS
Genes (14): GRB14, KLF6, YAP1, CSF1, FOXM1, SMAD3, MMP14, LAD1, BDNF, CXCL12, KCNB1, TRPM3, ZEB1, TNKS
